Paper: PMC13645932
Gene lists read by software from the paper's tables and supplementary files (Rummagene). Names were converted to human gene symbols, whatever the organism studied; row order is not kept.

Column: v1.xml-Table_2-Gene_target
Genes (9): STMN2, UNC13A, ATXN2, MAPT, FUS, PRNP, SNCA, LRRK2, HTT
